Paper: PMC8809252 (part 3 of 4)
Gene lists read by software from the paper's tables and supplementary files (Rummagene). Names were converted to human gene symbols, whatever the organism studied; row order is not kept.

Column: mmc1.xlsx-Human_Cholangiocyte_DEGs-Unnamed_0
Genes (307): CPEB4, SPTBN1, CLDN10, KIFC3, FERMT2, SELENBP1, PTPN14, SDC1, ARHGEF40, MOK, USP53, RAPGEF5, MUC6, NR2F2, RALGPS2, RARRES2, SEMA5A, FGD4, TCIM, FAM171A1, PKD2, FXYD2, FGFR2, WDFY3, COL4A1, RAB20, LMNA, FGG, EXT1, COBLL1, HSPB1, MARCHF3, KRT8, CTDSPL, DMKN, RALGPS1, ASPH, SOBP, RBP1, TM4SF1, CLU, MLPH, CTTNBP2, SOX4, TSHZ2, PLIN5, CAV1, TTR, AKR1C3, LGALS3, SSBP2, NRP1, ACSM3, NOS1AP, GLIS3, MFSD6, ANXA4, RCAN2, KRT19, MYO10, HSPG2, DST, EVA1C, TSC22D1, SPATS2L, GNG7, VEGFA, SELENOP, PTPN13, RIN2, MT1E, ELF3, MAOB, RBM47, LRRC7, TGFA, BACE2, TMC4, RBMS3, HIP1R, LAMB1, NRG1, HUNK, CD63, LMO7, SWAP70, ATP1B1, CALD1, CYSTM1, MTARC2, PLPP1, CNTN4, NBEA, NCEH1, GRB10, HSP90B1, ITGB8, ZBTB20, WWTR1, SMYD3, BICDL2, RHEX, SEMA6D, FN1, CARMIL1, KIAA1671, BEX3, ALKAL2, PKHD1, ATP9A, STOX2, PKP4, JUN, KIAA1217, DSCAM, NDFIP2, ARMC9, CTNND2, PBX1, DAB2IP, PRKD1, ARHGAP24, CRIM1, EPN2, ARHGEF28, SLC38A11, FIGN, EMP2, SRGAP1, F5, PTCH1, RFX2, KALRN, TMEM176B, MIPOL1, SEMA3E, KRT7, PIEZO2, KIF13A, INSR, BMPR1A, ERBB3, FAIM, ARHGEF10, CAMK2N1, ARHGEF12, COL4A2, AMBP, WLS, PDGFC, PLD1, NFIB, APP, EPB41L4A, MCF2L, NR5A2, NFIA, KCNJ15, KLF5, BARD1, ANXA3, ARSJ, CST3, ATP8B1, PRICKLE1, GATA6, STK33, SLC35F3, CD59, EFNA5, CPM, PRDM16, STXBP6, PTPRD, CXADR, STRBP, FLRT2, SEMA6A, DLC1, CFTR, MAP2, ADGRL2, SLC40A1, TIMP2, CNKSR3, TPST1, CCL28, LIMCH1, PERP, CHST15, MACROD2, ATP6V0A1, PMEPA1, PAWR, PTPRG, ABCC4, ANKRD28, LMO4, FMNL2, SCD5, GLUL, COL18A1, ALDH1A1, IGF2BP2, DOCK5, CTSH, APOE, CHDH, ABCA1, RBPMS, TMT1A, ARHGAP44, BLNK, ICA1, MEIS2, SNAP25, FGA, DENND2B, RARB, BICC1, PDE7B, CCDC50, TRPM3, RHOBTB3, MGST1, EGR1, PLPP3, EPB41L1, RASAL2, SLC4A4, OCLN, MGLL, SORBS2, KLHL29, AGAP1, AKR1C1, SERPING1, SYNJ2, PATJ, GSTO2, ITSN1, SCGN, CYP3A5, ART4, TFPI, ALB, TP53INP1, NINL, AHI1, TACSTD2, ERRFI1, ETV1, CEP112, KCNMA1, APBB2, NCKAP1, LGALS4, KANK1, CHD7, AGBL4, FRMD4A, NTN4, ANPEP, PDGFD, PPFIBP1, CALN1, RHOB, KCNK5, TPM1, TIAM2, DHCR24, ATP13A4, ARNT2, SLC12A2, TTN, ARHGAP29, TESC, CADM1, NMT2, ARHGAP18, TANC1, VCAN, CCND1, RBP4, LDLR, CDC14B, TNS1, FMO5, KCNQ1, JAG1, ADGRG6, TNIK, CCDC30, DCDC2, CCDC141, FMN1, APOC1, RBMS2, ZNF462, PPP1R9A, CNN3, MACC1, CASR, DEFB1, FBP1, ALDOB, SERPINA1

Column: mmc1.xlsx-Human_cDC2_DEGs-Unnamed_0
Genes (178): MNDA, SERPINA1, CSF1R, FGL2, IL1B, SPI1, HLA-DRB1, NCF2, CCDC50, LMNA, FCER1A, NR4A1, LY96, CD1E, GK, IFI30, HLA-DMA, IRAK3, GRN, TAMALIN, HLA-DQB1, AP1S2, FCER1G, SLC31A2, LILRB2, RAB20, AXL, VCAN, GCA, SEMA4A, FTH1, TNFSF13B, FPR1, LPCAT2, MS4A7, COXFA4L3, LY86, IL13RA1, MPEG1, POU2F2, MARCKS, TLR2, CD1C, ALOX5, LAT2, TYMP, CD163, LGALS2, CLEC12A, PLAUR, DAPP1, CLEC7A, CPM, CSF2RA, HLA-DRB5, PILRA, PHACTR1, PTGS2, MARCHF1, C1orf162, TASL, LRRC25, CTSH, SCIMP, P2RY14, PLBD1, TRIB1, PKIB, HLA-DMB, CYBB, PRAM1, TREM1, MCTP1, MEF2C, CFP, RBM47, HLA-DPA1, BASP1, HBEGF, HDAC9, IL18, CXCL16, GPX1, NOPCHAP1, PPP1R14A, PLD4, LGALS1, TNFAIP2, PRCP, ADGRE2, CALHM6, CD74, CD86, G0S2, JAML, NLRP3, CSTA, P2RY13, HCK, CCDC88A, CST3, HLA-DRA, MS4A4A, SLC8A1, LST1, PTAFR, KCNK6, CLIC2, RGCC, HLA-DQA1, IGFBP7, LYZ, MS4A6A, CD83, CD93, AFF3, SLC7A7, CAVIN2, RAB31, COTL1, FCGR2B, SRGAP1, ITM2C, RNASE6, CLEC4E, RASSF4, IL1R2, AIF1, VIM, CAPG, PAK1, CSF3R, HLA-DPB1, TGFBI, GPR183, ETS2, CDKN1A, TBXAS1, CXCL8, CD72, SYK, IGSF6, THBD, IFITM3, RAB32, FCN1, GSN, FGD2, SGK1, INSR, FCGR2A, CLEC10A, SRGAP2, RNF144B, GRK3, FBP1, ADAM28, FILIP1L, GAPT, KCTD12, PLXDC2, AREG, BTK, FGD4, ITGAX, CPVL, FCGRT, IFNGR2, SPECC1, CD68, ENTPD1, CD4, OGFRL1, NR4A3, CD36, SLC43A2, KLF4, RGS18

Column: mmc1.xlsx-Human_Mig_cDC_DEGs-Unnamed_0
Genes (162): GRN, SGK1, TNFRSF4, CLEC7A, SRGAP1, TAMALIN, IRF4, FABP5, SERPINB9, DAPP1, SEMA4A, RELB, IL4I1, CCL22, GNG7, LAD1, ATP1B3, CCL17, CDKN1A, FGD2, LIMCH1, HCK, MARCKSL1, NLRP3, CD1E, GRK3, RGS10, PTGIR, SERPINF1, C1orf54, IL7R, SAT1, HILPDA, TUBA1B, MGLL, DNASE1L3, RGS1, FTH1, HLA-DRB1, PLAUR, FGD4, CD86, IRF8, KLF4, EBI3, KLHL6, CTTNBP2NL, CTSH, GPR132, WARS1, HLA-DQB1, CD59, KLF7, LYZ, NFKBID, NRP2, TRABD2A, NR4A3, TNFSF13B, LGALS2, BCL2A1, PAK1, HLA-DRB5, CSTA, HLA-DQA1, RNF144B, ACTN1, HLA-DPA1, HLA-DRA, CSF2RA, TNFAIP2, CD74, LAMP3, RAB32, CYRIA, RAMP1, SWAP70, GADD45A, PALLD, RASSF4, HMOX1, MCOLN2, TBC1D4, CLIC2, AVPI1, PHACTR1, CD200, PELI1, LGALS3, LGALS1, ATP1B1, CAPG, CD83, IER3, SH3TC1, CCL19, ARHGAP10, RNASE6, TRIB1, SLC43A2, CST3, HLX, SLC1A3, UGCG, DUSP5, MEF2C, GCSAM, APOC1, MARCKS, DUSP4, SPIB, HLA-DMB, FMNL2, FSCN1, IL13RA1, NOPCHAP1, IFI30, BMP2K, SLC31A2, RAB20, CFP, VMO1, BIRC3, RASGRP3, IDO1, ENTPD1, FILIP1L, GPX1, HLA-DPB1, GSN, GM2A, CD72, CCNG2, TRAF1, REL, RAB31, CXCL16, TYMP, ICAM1, IFNGR2, PTMS, TXN, CCDC28B, BASP1, TMEM176B, CD68, GPR183, COXFA4L3, CLEC10A, LY96, VIM, G0S2, MNDA, HLA-DOB, CCDC88A, SPI1, NFKB1, NIBAN1, HLA-DMA, CCR7, CD1C, RASSF2

Column: mmc1.xlsx-Human_Monocyte_DEGs-Unnamed_0
Genes (229): SPI1, ENTPD1, TMEM176B, PILRA, C1orf162, HBEGF, S100A11, FPR1, SCIMP, CYBB, WARS1, FCN1, SAT1, LY96, S100A8, EREG, SELL, RNF144B, ZEB2, CSF1R, ACSL1, OGFRL1, THBS1, HLA-DQB1, BLVRB, JDP2, LAT2, BCL2A1, GAPT, ETS2, TIMP2, MS4A4A, CST3, PLXDC2, FCER1G, MARCHF1, CEBPB, PSAP, FTL, CCDC88A, RASSF2, NUP214, ARL4A, IFI30, APOBEC3A, TRIB1, KLF4, AREG, MAFB, GPX1, CSF2RA, LYZ, SLC43A2, MARCO, PAK1, IRS2, SGK1, PHC2, CDA, LILRB1, SAP30, TKT, CD74, FPR2, FNIP2, IFNGR2, CTSS, CSF3R, HLA-DRA, TCF7L2, PLAUR, LPCAT2, HLA-DMA, TBXAS1, CREG1, LILRA5, CD14, APLP2, LILRB3, FCGRT, VCAN, BTK, BRI3, HMOX1, GCA, HLA-DPB1, HLA-DQA1, CLEC7A, CTSH, NCF2, IL18, SLC1A3, NPC2, TNFAIP2, HLA-DMB, C5AR1, STXBP2, LILRB2, PDK4, DUSP6, CFP, CAPG, RBM47, COTL1, GRN, TYROBP, MNDA, CD68, CD86, BASP1, TLR2, CXCL16, FCGR1A, CLEC12A, SOD2, FGD2, CTSL, AIF1, LGALS2, NR4A1, RGS2, CD4, RNASE6, RAB32, MS4A6A, CTSB, CD36, MXD1, FBP1, GK, MPP1, RASSF4, LST1, INSR, C1QA, SLC8A1, CFD, CD93, MARCKS, YBX3, TIMP1, CD83, RXRA, NAMPT, POU2F2, NCF4, G0S2, C3AR1, FCGR3A, IER3, SPTLC2, ALOX5, ADGRE2, RAB20, RGS18, IGSF6, SERPINA1, SRGAP2, LGALS1, FCGR2A, SLC7A7, AP1S2, LRRC25, IL1B, MPEG1, MS4A7, CPM, CYRIA, CSTA, KCTD12, ATF3, LYN, MFSD1, MEGF9, IL13RA1, KCNE1, LRP1, CXCL8, FGL2, CXCL2, IRAK3, LRRK2, PLBD1, THBD, CLEC4E, HLA-DPA1, TNFSF13B, MTSS1, NLRP3, SLC31A2, CEBPD, TGFBI, S100A9, FTH1, FGD4, MEF2C, IFITM3, HLA-DRB1, EGR1, LY86, SOCS3, TMT1A, HCK, CD300E, S100A12, FGR, IL1R2, CPVL, S100A6, TYMP, PELI1, LGALS3, CALHM6, TREM1, CDKN1A, SYK, RHOB, PRAM1, SLC11A1, GRK3, RAB31, SLC16A3, PHACTR1, VSIR, SLC25A37, ITGAX, CD163, GNS, RBP7

Column: mmc1.xlsx-Human_Neutrophil_DEGs-Unnamed_0
Genes (146): IRS2, CFD, FPR1, HMGB2, RGS2, USP10, S100P, SAT1, PLBD1, CD36, SORL1, LGALS2, RILPL2, LILRB3, CXCL8, IL17RA, IFRD1, FTH1, AIF1, RASSF3, CLEC7A, PILRA, G0S2, CMTM2, JAML, PHACTR1, FTL, KDM6B, RASSF2, MAFB, DUSP1, TYROBP, CEBPB, APLP2, S100A6, CTSS, VMP1, MXD1, TKT, SOCS3, FCAR, VSIR, C1orf162, IL1B, RAB11FIP1, RNF144B, MEGF9, FCGR3B, AQP9, APOBEC3A, MNDA, NUP214, TYMP, CFP, LST1, CD68, SLC11A1, SERPINB1, BCL2A1, RBP7, FCGR2A, BRI3, LRRK2, CSF3R, CSTA, IGSF6, LYZ, SELL, PHC2, TNFAIP3, S100A11, SPI1, FCER1G, STXBP2, RHOB, RGS18, FGR, NAMPT, SDCBP, PELI1, SLC7A7, CDA, RNASE6, VCAN, EGR1, CD55, NCF1, FOS, IER3, CLEC4E, VNN2, FCGRT, LYN, S100A8, MS4A6A, SOD2, CXCR2, ABTB1, FGL2, CD163, KCTD12, TRIB1, RIPOR2, MX2, IRAK3, GPX1, CD14, GLUL, PTGS2, MPEG1, SLC25A37, SLC16A3, ANP32A, CD93, CST3, IFITM2, MYADM, NABP1, CYBB, S100A9, SERPINA1, RTN3, OGFRL1, LY96, PLAUR, NCF2, FPR2, BASP1, ACSL1, TLR2, C5AR1, GCA, S100A12, CPD, TREM1, IER2, GRN, FCN1, CAPG, SAMSN1, IFNGR2, IL1R2, ETS2, RAB31, TMEM154, TNFSF13B

Column: mmc1.xlsx-Human_Basophil_DEGs-Unnamed_0
Genes (86): AREG, GATA2, SGK1, PPP1R15A, CAVIN2, LPCAT2, CAPG, RAB32, FOSB, BIRC3, KRT1, BACE2, ALOX5, LGALS3, CD9, RGS2, IL33R, CD82, SLC45A3, BMP2K, HDC, BTK, RHOBTB3, KIT, TENT5A, JUN, ANXA4, ANKRD28, RAB27B, CTSG, MS4A2, STXBP6, CPA3, NR4A1, RGS1, GPX1, STMN1, HPGDS, LMO4, HPGD, FTH1, CTSD, LTC4S, PLIN2, EGR1, MAOB, GCSAML, SLC26A2, TPSAB1, ACSL4, PLAUR, CD59, CLU, CMA1, RGS13, TIMP3, RHEX, HSPA5, ACOT7, SERPINB1, ITM2C, ATP6V0A2, ANXA1, GSTM5, GLUL, ARHGAP18, DLC1, LAT2, SMYD3, CNRIP1, TSC22D1, FCER1G, VWA5A, GSTM3, MYADM, SOX4, ALDH1A1, CST3, CPM, SLC18A2, LMNA, FCER1A, STX3, CD63, TIMP1, VIM

Column: mmc1.xlsx-Human_Res_NK_cell_DEGs-Unnamed_0
Genes (88): PLCG2, MATK, GZMM, CCL3, CAPN12, SYTL3, PRF1, FASLG, CST7, PYHIN1, MAPK1, IRF8, TXK, SPRY1, S1PR5, COG2, YPEL1, STK17A, SPON2, TOX2, CTSW, RUNX2, GSN, TIGIT, GZMA, CLIC3, EOMES, NCAM1, MCTP2, SYK, AOAH, IL18, KLRB1, SH2D1A, TOX, TTC38, FGR, GZMK, RCBTB2, LPAR6, PTPN12, SPRY2, CXCR6, ABCB1, ARHGAP9, CXXC5, CLASP1, SLFN13, KLRF1, PTGDR, CMC1, P2RY11, XCL1, RHOBTB3, CEMIP2, TMIGD2, DENND2D, FCRL6, DHRS3, CD7, CD69, LAT2, IFNG, NCR3, TNFSF14, CD160, RAB11FIP1, TYROBP, CD247, PDLIM1, SAMD3, NCR1, CD38, TLE1, HSH2D, SH2D1B, PLEKHF1, AREG, IFITM1, KLRC1, CCL4, NKG7, APBA2, XCL2, KLRD1, GFOD1, IL2RB, FCER1G

Column: mmc1.xlsx-Human_Circ_NK_NKT_cell_DEGs-Unnamed_0
Genes (64): CST7, CEP78, CXXC5, KLF2, SAMD3, ADGRG1, TBX21, CTSW, CD7, YPEL1, FCRL6, CHST2, CD247, C12orf75, CX3CR1, SH2D1B, NKG7, TFDP2, FCGR3A, GZMH, MATK, PTPN12, TTC38, KLRC1, IGFBP7, PYHIN1, GZMB, CCL4, PTGDR, GFOD1, PLAC8, PRSS23, ITGAM, CCL3, C1orf21, FGFBP2, NCR3, GSAP, PRF1, FCER1G, CMC1, CD160, TMIGD2, TXK, HAVCR2, PXN, APBA2, GNLY, AKR1C3, XCL2, KLRB1, GZMA, CLIC3, IL2RB, KLRF1, SPON2, HOPX, HSH2D, GNPTAB, F2R, MCTP2, KLRD1, TYROBP, S1PR5

Column: mmc1.xlsx-Human_T_cell_DEGs-Unnamed_0
Genes (86): CD2, SYTL3, APOBEC3G, CD3E, SPOCK2, GZMM, HOPX, PRF1, GBP5, STK17A, CD160, MYBL1, KLRB1, LAG3, DENND2D, NCK2, LBH, CD27, CD69, ETS1, SOCS1, GZMB, PTGDR, PTPN22, CD7, KLRG1, CTSW, ODF2L, CD8B, TRAT1, LTB, RUNX3, CD3D, GIMAP5, CD3G, PARP8, CD6, RASGRP1, SYNE2, GZMK, SAMD3, LYAR, PRR5, SLFN5, DUSP2, PYHIN1, CCL5, CCL4, KLRD1, FKBP11, TUBA4A, GZMA, FCMR, RGS1, ITM2A, GPR171, ARL4C, ITK, IL32, TBC1D10C, PTPN7, LAT, CXCR6, SIT1, RHOH, CST7, GZMH, EMB, IL7R, SH2D1A, MATK, CD247, RORA, SCML4, BCL11B, IFITM1, CD8A, CD52, PRKCH, SH2D2A, CD96, TC2N, NKG7, PRDM1, NCR3, CD40LG

Column: mmc1.xlsx-Human_pDC_DEGs-Unnamed_0
Genes (190): HLA-DPA1, DAB2, BTK, MPEG1, THEMIS2, RHEX, NR4A1, SPIB, DUSP5, HLA-DMA, ARMH1, PACSIN1, SUSD1, BCL2L11, CAPG, C12orf75, ARID3A, CHML, CSF2RA, CCDC88A, MEF2C, VIPR2, AHI1, SIT1, ASPH, GNG7, PMEPA1, SELL, SEL1L3, LY96, RGS1, TXN, GZMB, SYK, CYBB, KCNK17, IRF7, AREG, CARD11, HLA-DQA1, ARHGAP27, ATP2A3, GAPT, CCDC50, PTGDS, DNASE1L3, SSR4, TP53I11, SIDT1, HLA-DQB1, H2BC12, SEC11C, IRF2BPL, CLEC4C, WDFY4, SLC15A4, ORAI2, TGFBI, CST3, JAML, RASSF2, SLC35E1, SELPLG, RNASE6, GSN, BLNK, RUNX2, NEK8, MAP1A, MGLL, IRF4, NUCB2, SERPINF1, RNF144B, SMIM5, PPP1R14B, ST3GAL4, CTSB, MS4A6A, GRN, HLA-DRA, ADAM19, FAM53C, TSPAN13, CMKLR1, SKAP2, TCF4, PTPRS, PRMT9, ALOX5AP, RUBCNL, NOTCH4, MAP2K6, NCF4, FUT7, LILRB1, HLA-DRB5, HVCN1, PHACTR1, AKR1C3, HDAC9, IRF8, TSPYL2, FCGRT, LILRA4, APP, AP1S2, CLN8, NIBAN3, BCL11A, UGCG, IL3RA, ANTXR2, RASD1, PRKCB, MYBL2, LRRC26, CCR2, RGS2, TACC1, HLA-DMB, CLIC3, HERPUD1, DAAM1, DERL3, LGMN, SOX4, LYN, B4GALT1, PLAC8, NPC2, STMN1, GPX1, TAMALIN, CD83, HLA-DPB1, HLA-DRB1, NOPCHAP1, P2RY14, CD4, AEBP1, SH3TC1, HSP90B1, MARCHF1, CD74, TCL1A, CYSLTR1, SMPD3, PMAIP1, CDKN2D, SCT, FCER1G, CD36, TNFRSF21, FCER1A, GPM6B, AFF3, HS3ST3B1, GPR183, BTG2, TPM2, RAB11FIP1, PPP1R14A, FGD2, SLC7A5, MZB1, SRGAP2, PTPRE, JCHAIN, ARHGAP24, NRP1, NFKBID, NCF1, RFLNB, CXXC5, ITM2C, STRBP, CXCR3, CD68, TMIGD2, PTCRA, SNX3, LAMP5, PLD4, KLHL6, COBLL1, LTB, PFKFB2, TASL, ABHD15

Column: mmc1.xlsx-Human_B_cell_DEGs-Unnamed_0
Genes (99): SWAP70, BCL11A, MTSS1, CCDC50, FCRL1, FCRLA, CLN8, CD79B, GPR183, TMEM156, CD19, SELL, BLNK, BANK1, HLA-DMA, HLA-DQA1, JCHAIN, TCF4, CD72, CTSH, LAT2, DAPP1, TCL1A, HLA-DRB1, HVCN1, SPIB, IFNGR2, HLA-DPA1, COBLL1, GNG7, NIBAN3, CD27, HLA-DQB1, YBX3, SCIMP, CCR7, PAX5, TP53INP1, FCER2, IFT57, STRBP, LTB, GAPT, MARCKS, TNFRSF13B, RIC3, CD79A, CD82, NCF1, RALGPS2, CAPG, CALHM6, MEF2C, PLPP5, CD83, ST6GAL1, FCRL2, ADAM28, LY9, BIRC3, BTK, FCRL5, FCMR, SYK, FCGR2B, MS4A1, CD74, HLA-DPB1, CYBB, RNASE6, MARCHF1, HLA-DMB, HLA-DOB, IGLL5, P2RX5, BASP1, ITM2C, VPREB3, AFF3, TMEM154, TNFRSF13C, CD22, POU2AF1, FGD2, HLA-DRA, TLE1, POU2F2, IRF8, CXXC5, BLK, RCSD1, HLA-DRB5, ORAI2, MARCKSL1, PDLIM1, LY86, SEL1L3, ARHGAP24, BTLA

Column: mmc1.xlsx-Human_Plasma_cell_DEGs-Unnamed_0
Genes (141): LGALS1, FNDC3B, UAP1, RNGTT, SLAMF1, PDLIM1, LY9, PERP, OTUD1, MAGEH1, SLC25A4, RIC3, NCF1, COBLL1, PRDX4, ANKRD28, PIM2, DUSP5, CTSH, TIMP2, SSPN, MEI1, GNG7, ITM2C, PELI1, TNFRSF18, PDK1, SEC14L1, CCDC50, TP53INP1, DERL3, HLA-DOB, NCF4, ACSS1, NOPCHAP1, XBP1, CD59, RAB30, POU2AF1, LMNA, JCHAIN, CLIC4, JSRP1, RELB, SDC1, MARCKS, PPCDC, NUCB2, TIFA, HBB, KLHL6, RGCC, IGF1, IGLL5, LY96, MZB1, H1-2, ANKRD37, SSR4, CD27, TNFRSF13B, CDKN1A, MEF2C, IRF4, TCF4, LAX1, BIRC3, JUN, CITED2, CD38, BCL2L11, H1-10, TNFRSF13C, CD79B, FKBP11, RNASE6, TMEM156, BHLHE41, FCRL5, GRN, PNOC, ARID5B, TNFRSF17, TYMP, SLC7A7, CCR10, SEMA4A, CPEB4, DAPP1, ARID3A, CD9, CAV1, TRIB1, BASP1, KLF2, SEL1L3, QPCT, CLMB, ST6GAL1, CHST2, HSH2D, CD74, CXXC5, CLPTM1L, STRBP, SELENOM, HSPA5, CD79A, ABCB9, AQP3, NXPE3, WARS1, SEC11C, ORAI2, CARMIL1, BTG2, FUT8, INSR, IFNGR2, RASGRP3, CKAP4, TLE1, P2RX5, BTK, ITGA6, RALGPS2, HSP90B1, PLCG2, HERPUD1, GPR160, PRCP, NPC2, PLPP5, BLNK, TENT5C, AIM2, SPAG4, ELL2, FCGR2B, ZBP1, TMT1A

Column: mmc1.xlsx-Human_cDC1_DEGs-Unnamed_0
Genes (161): RAB32, LMNA, CD83, IL1R2, WARS1, CLEC12A, LY86, CREG1, MEF2C, P2RY14, PAWR, GSN, EGLN3, IRF8, RGCC, HLA-DPB1, MCOLN2, TRIB1, HLA-DOB, TYMP, TNFAIP2, VIM, DUSP4, CLIC2, HLA-DPA1, LRRK2, MARCKS, PKIB, PRCP, HMOX1, HLA-DMB, FUCA1, THBD, GCSAM, KCTD12, CCDC88A, RHEX, CCSER1, CXCL16, IGFBP7, CCDC126, KLHL6, LGMN, PLBD1, CD86, ADAM28, RGS10, SLC31A2, RNASE6, GRN, MPEG1, CD38, TRPS1, HLA-DRA, CADM1, PAK1, HLA-DQA1, G0S2, TSPAN13, ASAP1, CXCR3, CSF2RA, APOBR, FCGRT, HLA-DRB5, GM2A, SELL, CST3, B3GNT7, RAB31, S100B, TACSTD2, PTPRE, PPP1R14B, ADAP2, NLRP3, SH3TC1, C1orf54, IDO1, PLAUR, GNG7, CD93, RBM47, LY96, HLA-DQB1, MNDA, LYZ, AIM2, PLXDC2, NCF4, CCND1, SCIMP, PDLIM7, IFNGR2, QPCT, CXCL8, BTLA, LGALS1, SEMA4A, CTTNBP2NL, DPP4, DOCK5, GCA, SPI1, HCK, DAPP1, ACTN1, RUBCNL, PHACTR1, MARCKSL1, SNX3, CLNK, SOX4, FNIP2, RASSF2, DNASE1L3, GPX1, HDAC9, GNB4, SAT1, TGFBI, ENTPD1, CLEC7A, BASP1, NFKBID, ASB2, NOPCHAP1, HLA-DMA, HLA-DRB1, CD74, VMO1, CD59, C1orf162, FGL2, YBX3, RNF144B, FGD2, MS4A6A, SYK, SGK1, KLF4, IFI30, RAB11FIP1, CLEC9A, SERPINF1, LGALS2, CALHM6, PTMS, PLPP1, DST, KCNK6, ANPEP, COXFA4L3, WDFY4, CPVL, BCL6, MARCHF1, HAVCR2, C1orf21, RGS18, AIF1

Column: mmc1.xlsx-Human_Macrophage_DEGs-Unnamed_0
Genes (300): BASP1, CPVL, CSF3R, TBXAS1, MPP1, GPX1, ADGRG6, CXCL12, CFD, RAB32, DST, RHOB, ENG, FRMD4B, PLD3, LIPA, GPNMB, PLPP3, CLEC10A, CD14, PLTP, TLR4, CREG1, ANKH, IL13RA1, GADD45B, ID3, EBI3, LGALS3BP, CALHM6, KLF7, MCOLN1, RNASE6, TGFBI, NR1H3, RBP7, LGMN, GFRA2, NR4A3, INSR, GNB4, FGD4, IRAK3, SLC11A1, JDP2, SLC43A2, TIMP2, LILRB5, CXCL16, CXCL8, ACTN1, GLUL, FRMD4A, ALB, CTSS, RCAN1, SLCO2B1, KCTD12, ELL2, ADM, APOC1, GRN, HLA-DQA1, SDC3, FGD2, FPR1, CD83, TFEC, PYGL, LRRC25, SCD, CSF2RA, ABCA1, CD86, LYVE1, NPC2, SMPDL3A, MSR1, RGS18, ITSN1, VMO1, FNIP2, MEF2C, ITGA9, TMT1A, MARCKS, C1orf54, CYBB, A2M, LRP1, RBM47, ADORA3, RND3, LY96, C3AR1, LMNA, EGR2, GSN, CFP, FPR3, ALDH1A1, NDST3, CST3, SH3TC1, FCHO2, C2, CCL3L1, CMKLR1, MT2A, PLAUR, VSIG4, FUCA1, IER3, HBEGF, LY86, BLVRB, CD59, CTSB, LILRB1, CCDC88A, IL18, SCIMP, MS4A6A, DAB2, CD63, WDFY3, IFI27, CTSL, EPB41L2, NFAM1, TYMP, APOE, RAB20, SAT1, TCF4, ETS2, TLR2, FGL2, PDK4, PRCP, MAFB, MRC1, IFIT2, EPB41L3, FCGR3A, FMNL2, TIMP1, FCGRT, NPL, HLA-DPB1, GCNT1, CTTNBP2NL, CEBPD, C1QC, RGS1, CD36, ADAP2, ATP6V0A1, FCER1G, HLA-DPA1, CD84, ENTPD1, FTH1, THBS1, PHACTR1, SGK1, KCNMA1, HLA-DRB5, AIF1, SERPING1, SLC7A8, NRP1, RIN2, GPR34, CYRIA, C1QB, TSPAN4, TIMD4, MMP19, CCR1, FTL, CR1, MERTK, C5AR1, FABP5, TNFAIP2, LYZ, TCF7L2, ATP1B1, NCF4, SASH1, ICAM1, MAF, IGSF6, SIGLEC1, RASSF4, MARCO, HLA-DRA, EVI5, CSTA, MFSD1, CD93, ANKS1A, SH3BP5, SLC31A2, CSF1R, GRK3, C1orf162, CD4, PTAFR, HLA-DRB1, FCGR1A, GASK1B, PLXDC2, CD72, TRIB1, RGL1, LILRB2, FILIP1L, SLC40A1, BMP2K, HMOX1, NAMPT, CETP, MS4A7, SLC1A3, RNF144B, SIGLEC7, PILRA, SERPINA1, SLC7A7, TMEM37, ME1, C1QA, MARCHF1, SPI1, P2RY13, LPCAT2, CLIC2, TYROBP, MPEG1, CCL3, RAB31, CTSD, CD163, DENND3, FCGR2A, DMXL2, TNFRSF21, HLA-DMA, AXL, AVPI1, ACSL1, IGF1, KLHL6, CD38, CD5L, CLEC7A, OTUD1, KLF4, AP2A2, SWAP70, SYK, IFI30, IFNGR2, MYO9A, ETV5, CPM, EGR3, TNFSF13B, CLEC4E, HLA-DMB, NCF2, PDGFC, IL1B, VCAM1, EXT1, IRF8, MS4A4A, CD74, ADGRE2, GNS, IGSF21, HCK, IFITM3, MCTP1, FOLR2, IFI44L, SELENOP, SRGAP1, LST1, PSAP, HLA-DQB1, CD68, NAIP, SPATS2L, PLA2G7, SLC8A1, PKIB, NLRP3

Column: mmc3.xlsx-Human_Hepatocyte_DEGs-Unnamed_0
Caption: Images are representative of 2–4 mice. See also Figure S2 and Tables S1, S2, **S3**  Table S3. Differentially expressed genes (DEGs) and proteins (DEPs) per cell type in mouse and human CD45− cell atlases, related to Figures 3, 6, and S4
Genes (151): ERN1, MPC2, GLUL, ELL2, ZBTB20, SDS, TM4SF4, FAM20A, CLYBL, FKBP5, HNMT, ZRANB1, HMGCS1, HADH, MALT1, GOT1, UGP2, PDE3B, BAAT, ORM1, ZNF385D, ARHGEF26, GPAM, FAHD2A, CYP2E1, NSUN6, PTP4A1, ASL, MAPK6, PALMD, SERPINA1, MGST1, MSMO1, FGA, HAL, GATM, INSIG1, ZPR1, CYP3A4, SLC16A12, GPHN, MYLK, HSD17B6, NTF3, FGGY, FMO5, ATP1B1, AASS, PARP8, CNTLN, TUT7, ABCA6, RORA, TSHZ2, NNMT, ZFAND5, TTR, RBFOX2, AFF3, PRKAG2, SMIM14, UPP2, DEPDC5, AKR1C3, PGM1, TTC38, PKHD1, CP, LEPR, MICU1, MAP3K20, ADH1B, LONP2, HSDL2, WDR72, N4BP2L1, C1R, FGG, CPEB4, NR1H4, PIK3R1, TLE1, SFXN5, ERRFI1, CYP3A5, TJP2, SYT7, RBP4, EPHX2, RNF152, RAB4A, CRAT, ZC3H13, SLC4A4, ATP11C, SORBS2, RHOBTB3, GPC5, RNF125, ANXA4, TRPS1, C3, ACSL5, AOPEP, LIMD1, ALB, AGTR1, MAGI1, PDIA5, IDH1, PARD3, CYFIP2, ACSL1, EPB41L5, SORL1, ANGPTL4, APOA1, CXADR, R3HDM2, RREB1, NHSL1, PGGHG, FIGN, UAP1, ARRDC3, TOB1, ACO1, CES1, GCLC, IGFBP2, PLIN5, ABCA1, IGFBP1, ATF7IP2, ABLIM1, GC, CLPTM1L, APOC3, GCFC2, PSD3, CHD1L, SIK2, FNIP2, RGN, CUX2, RND3, DST, PPP1R3B, FGD4, H6PD, TMEM63B

Column: mmc3.xlsx-Human_Fibroblast_DEGs-Unnamed_0
Genes (156): DCN, GPX8, FKBP9, VCAN, RPS27A, TPM4, EMILIN1, PXDN, POLR2H, GPM6B, SRPX, VIM, LGALS3, S100A4, MARVELD1, TMSB10, TIMP3, S100A11, TMEM204, ITM2C, RGCC, MGP, PLEKHO1, FXYD5, ANTXR1, PDLIM3, TPM2, COL8A1, BGN, KLF4, ADM, MAP3K8, COL6A1, FTL, LGALS1, SERPINE1, ADAM12, CAVIN1, WNT2, CCN1, CRISPLD2, CCL2, FKBP11, TIMP2, SLC16A3, CCDC85B, FOSB, PROCR, COTL1, SLC2A3, RGS2, RPS27, RGS10, SPARC, RPL19, TMSB4X, MEA1, RBP1, RPL41, VCAM1, S100A6, ACTG1, AEBP1, CALM2, MDK, METRNL, F3, RRAS, MMP2, LTBP4, COL1A2, RSPO3, COL3A1, MARCKS, CCN2, FZD1, COL6A3, IGFBP7, COL4A2, PYCARD, TIMP1, PODN, ADAMTS5, RPS23, TUBA1A, TCEAL8, FKBP10, PRR16, COX7A1, GGT5, CD44, COL1A1, CTSC, MYADM, MMP14, PDLIM7, PALLD, PTN, FLNA, JUNB, GJA1, CCBE1, LAMB1, PRDM1, ACTB, PLK3, DPYSL3, GPX7, COL5A1, FSCN1, COL14A1, PMEPA1, SLC25A36, NICOL1, IFITM2, MXRA5, RPS2, IFI16, MYL9, COL4A1, SELENOM, ACTA2, EMP3, IRAK3, NRP2, PPP1R15A, CDC42EP5, RPL12, LHFPL6, NME1, HILPDA, FTH1, IGFBP3, QSOX1, CLEC11A, THBS1, PET100, HLA-B, RPS18, PMP22, SOCS3, COL6A2, CXCL12, ZBED1, MSRB3, NBL1, FOS, TSHZ3, C11orf96, ZEB2, ZFP36L2, LBH, ANXA1, IFITM1, CHST11, RPS8

Column: mmc3.xlsx-Human_VSMC_DEGs-Unnamed_0
Genes (232): ADGRB3, ABR, DDAH2, PDLIM3, ATP1B3, ZFPM2, PRICKLE1, LMNA, MAP3K8, ANK3, AKT3, RUNX1T1, VIM, LBH, PMP22, UST, MRPL18, WTIP, QSOX1, GPX3, LSAMP, RBMS3, CCDC3, PDLIM7, MYL9, ITGA9, PTH1R, IGF1R, DGKG, FOXC1, EMP3, SLC44A2, OAZ2, CCBE1, CAVIN1, PALLD, SMTN, PTP4A3, CNTN4, TCEAL9, NEXN, BLVRA, CDH13, CALM2, GRK5, PLA2G5, C11orf96, ARID5A, ESAM, COL6A2, CTBP2, NEURL1B, CRISPLD2, SLCO3A1, NRGN, MEF2C, LMCD1, BTG2, GSN, NR4A3, PRR16, KLF2, FILIP1L, PRMT9, RCAN2, TPM1, ADAMTS9, PMEPA1, RAB31, INPP4B, MYADM, MFGE8, CCDC85A, NBEA, DENND2A, ACSS1, CD44, PRELP, COL3A1, CCN2, CSRP1, SRL, ISYNA1, TMSB4X, LTBP4, PLCB4, TUBA1A, SYNPO2, TPM2, MAPK10, AXL, BCAM, SPARC, LIFR, HIF3A, DCLK2, SDK1, GJA4, CD9, S100A6, LAMA2, MSRB3, FBXL7, SPECC1, SELENOM, PNMA1, AOC3, PRKG1, MXRA7, MARK1, CALD1, C1QTNF1, COLEC11, LGALSL, LGALS1, LMOD1, IRAG1, GEM, CRIM1, CDH6, ACTN4, EHD2, TP53INP2, IGFBP3, NES, CCDC102B, MAMDC2, ACTN1, ZYX, DAAM2, AEBP1, GUCY1A2, GPM6A, ADAMTS1, MAP2, PCED1B, FLNA, GULP1, PGF, ARHGAP6, ACTB, SPARCL1, ANTXR1, ITGA3, RGCC, ITGA8, CACNA2D1, DISC1, NIBAN1, NALF1, PLCE1, VCL, PLEKHO1, PTN, UNC5C, PIP5K1B, CRYAB, ANGPT1, RASSF9, ZEB2, FOSB, RASD1, MTCL2, RGS2, ACTA2, PLEKHH2, ADGRL3, JUNB, RRAS, ARPC1B, DCN, ADCY5, ENTPD1, NPAS3, COL1A2, TMEM51, COL14A1, ARHGAP15, DYNC1I1, DENND3, BGN, CXCL12, SOD3, RCSD1, FILIP1, ADAP2, PDE1A, CELF2, HOXB4, CRIP2, KIAA1217, COL6A1, HOXB3, RBP1, TINAGL1, VSIR, CACNA1C, TSC22D1, COL4A2, SLC8A1, PLAT, SLIT3, MCAM, ADCY3, COL4A1, EDNRB, MAP1B, MYLIP, ARHGAP10, TUBA1C, TBX2, AMIGO2, TIMP3, LGALS3, C7, JAG1, PPP1R14A, PDZRN3, ADIRF, IGFBP6, LHFPL6, FOS, ID3, ARHGEF17, MGP, MYH11, IGFBP5, MAML2, TPM4, H2AJ, KIRREL1, IGFBP7

Column: mmc3.xlsx-Human_Stellate_cell_DEGs-Unnamed_0
Genes (252): GLS, TBX2, TRERF1, CTNNAL1, EFNA5, PHLDA1, CHST11, FGF13, ZFPM2, LHX2, ADGRL2, SMTN, CACNA1C, SLC9A9, CRISPLD2, ANK3, CCDC3, IGFBP7, RELN, LIFR, MAML2, MAP2, BGN, BCL2, CCBE1, ADAMTS12, PLEKHH2, HHIP, CALD1, DENND2A, TCF4, SYNPO2, ADCY5, LHFPL6, MICALL2, ARHGAP15, ADCY3, COL6A3, PLCXD3, PDE1A, PELI2, UNC5C, RBPMS, TANC1, TMEM204, NPY1R, KIAA1217, PCDH7, NR1H4, RAMP1, PLEKHA2, MYO10, SLC8A1, ROBO1, COLEC11, NBEA, OSBPL10, NCAM1, CCN1, GRK5, GGT5, WLS, C7, NCALD, FHL1, DAAM2, COL14A1, FBN1, SLC25A36, ZNF521, NPAS3, ZEB2, SEMA5A, STEAP4, MEF2C, RCSD1, FIGN, SH3RF3, DENND2B, COL4A2, FLI1, ITGA9, CAMK4, PAM, GNA14, COL25A1, DACH1, MAPK10, COL5A1, ADAMTSL1, CALCRL, ITGBL1, ADGRB3, COL6A1, ZNF462, CXCL12, CDH19, NR2F1, SEMA6D, HOXB3, COL3A1, WIPF1, LRRC7, ASAP1, ADAMTS13, ACTN4, RBMS3, EPB41L2, KAZN, RBP1, RUNX1T1, VIPR1, NID2, NLGN4X, PLXDC2, IGFBP3, GABBR1, BMPER, ANO3, KIRREL1, SLIT2, ROBO2, ARHGAP6, INPP4B, MAP1B, PRICKLE1, PRKG1, HAND2, PAMR1, PDE10A, TSC22D1, CHST15, ZBTB46, GALNT7, FBLN5, GPM6A, LAMA2, CELF2, PTPN13, COL1A2, ETS1, TPM4, SGCD, ARHGAP24, COL4A1, IRAK3, COL6A2, PCED1B, PAG1, PTH1R, CLSTN1, CSRP1, ARHGAP10, MSRB3, TSHZ3, CTBP2, PTGIS, RECK, RCAN2, MLLT3, TNXB, C1QTNF1, TBXA2R, LTBP4, SEPTIN11, EDNRB, IL1RAPL1, CYRIA, CACNA2D1, IFITM10, MYL9, MAP3K8, ARHGEF17, VCL, RND3, PLCB1, PLA2R1, COLEC10, RSPO3, SPECC1, FRMD4A, ACTA2, SPARC, EPS8, PXDN, LSAMP, PALLD, ANTXR1, NEXN, FILIP1, SYT1, VEGFC, PCDH9, PDE4D, ADGRL3, GUCY1A2, P3H2, RXFP1, CSGALNACT1, GATA6, GPX3, LAMB1, PRAM1, QSOX1, ADAMTSL2, CNTN4, PDZRN3, ANKS1A, FREM1, PHLDB1, UBASH3B, DISC1, ATRNL1, LDLRAD3, SLCO3A1, IGF1R, PLXND1, CCDC102B, HGF, IGFBP5, FILIP1L, ADAMTS5, CRIM1, SGCZ, AKT3, DCLK2, HMCN1, EGFLAM, PLA2G5, NXN, NTF3, FBXL7, DSCAML1, FGFR2, STARD9, C1orf21, RIPOR3, ADAMTS9, SRPX, BICC1, LONRF1, LDB2, DCN, AGTR1, SFMBT2, ANGPT1, CCN2, CADM2, PDE8B, TIMP3, NEURL1B, UST

Column: mmc3.xlsx-Human_PV_EC_DEGs-Unnamed_0
Genes (265): FBXL7, CPNE2, VIM, ASAP2, PDE10A, ST6GALNAC3, SFMBT2, CALCRL, INPP5D, HDAC7, NRP2, ARL15, ITPKB, ARAP3, TMSB10, LHFPL6, GRAPL, DCLK2, SEC14L1, LDB2, PLXDC2, EPHA4, GNG11, CAVIN2, EFNB2, GIMAP7, FLT4, RIPOR2, ROBO2, SLCO2A1, NRG3, IGF1R, ERG, CDC42EP3, SH2D3C, TINAGL1, CLEC14A, TOX2, BMX, PALD1, EMCN, NOVA2, RNASE1, PDE4D, LIFR, PALM, ATP1B3, KLF4, CD34, AFAP1L1, SLC25A36, NOVA1, ENTPD1, SMTN, CD93, LTBP4, EGFL7, PLCB1, PTGIS, AKAP12, PRSS23, TMTC1, FCN3, PGM5, DYNC1I1, COL8A1, ABR, SPRY1, FILIP1, CCDC85A, PLXND1, CD4, ATP8A1, EPHB4, NBEA, GIMAP8, FLRT2, AKT3, KCNQ1, DLGAP1, GNA14, CNTNAP3, NPR1, DISC1, TCF4, CLEC1A, EDN1, ETS1, PRR5L, MAML2, PTPN14, PREX2, MEF2C, PCDH7, NPY1R, SMAD9, RBMS3, TIE1, MYCT1, FAR2, KLF2, CCDC39, TSPAN7, VWF, CNTNAP3B, ADAMTS9, DSCAML1, IFI16, ACER2, PRKG1, RUNX1T1, NPDC1, TEK, CCSER1, EML1, IL33, PCDH17, RASSF9, SHE, GNB4, SPARC, PIK3R3, SPARCL1, CYYR1, DPYSL3, SNCAIP, EFNB1, HEG1, EPAS1, GASK1B, ADAM15, PRICKLE2, PLK2, ACP5, COL4A1, MMRN2, AQP1, SLC44A2, NPAS3, RHOJ, MSRB3, MECOM, CCM2L, JAG1, KDR, PPP1R16B, PCED1B, SRGN, ESAM, FLI1, SLC26A5, CLDN5, MGP, SHROOM4, CTTNBP2NL, IFI44L, BTNL9, SEMA6A, ROBO4, BMP6, TMSB4X, FMNL3, ENG, DENND2A, GABBR1, GIMAP4, FLT1, NLRP1, PTPRE, PLPP1, MAP2, ADGRB3, HIF3A, ELK3, STAB2, PTPRB, MEIS2, SGSM1, ARHGAP31, FGD5, ARHGEF3, HOXB3, ITGA9, LMO2, DEPP1, ZNF521, SLC9A9, IRAK3, CSGALNACT1, ADGRF5, MMRN1, ANGPT2, CRHBP, NPAS2, DLL4, EDNRB, GPM6A, PLCXD3, KCNMB4, YBX3, RAMP3, ZNF43, CTNNAL1, CDH5, F2R, EHD4, CD74, VAV3, ZBTB46, DENND3, MYO10, ADGRL4, DOCK9, PODXL, C1QTNF1, IFI27, ST8SIA6, ZEB2, BMPER, CD320, ID3, C7, TMEM255B, CLEC2B, PDE2A, ID1, SRPX, FYN, NOD1, GIMAP1, HDGFL3, ZNF462, ECSCR, CTBP2, RAMP2, HYAL2, TSPAN18, SOCS3, RASIP1, SMAD6, RFTN2, HLA-E, ITPRIP, F8, SHANK3, OSBPL10, CHST11, EMP1, DACH1, NOTCH4, IGFBP7, TP53I11, HSPG2, TM4SF1, TAMALIN, GIMAP5, LDLRAD3, SH3RF3, JAM2, NOSTRIN, CRIM1, ARHGDIB, KCNC4, ARL4A, ZFPM2

Column: mmc3.xlsx-Human_LSEC_DEGs-Unnamed_0
Genes (324): C7, RFLNB, GIMAP5, PXDN, COL4A1, FHL1, REEP1, OIT3, EMCN, ADGRL2, CFAP251, ZNF462, SLC44A2, ROBO4, CCL14, CHST11, ZNF521, FOS, ZEB2, CXCL16, IGF1R, OSBPL10, RASGRP3, FRMD8, ITPRIP, MS4A4A, HECW2, TMCC3, HLA-E, NPR1, RHOJ, NPAS3, CLDN5, SHANK3, HLA-B, IRAG2, FBXL7, MRC1, KLF2, FRMD4A, ETS1, RNASE1, SFMBT2, CLEC2B, PDE4D, SH2D3C, GNG11, ADAMTS12, DNASE1L3, SLC9A9, PIK3R3, RIMKLB, TOX2, LDB2, FMNL2, PLK2, CTSL, MAF, TMSB4X, CETP, PLCB1, TM4SF1, BTG3, PREX2, RAMP3, LIFR, SRGN, IGF2BP2, NPDC1, IRAK3, BAALC, CLEC1B, ADGRF5, ITGA9, FRMD4B, TMSB10, CR1L, SH3BP5, ACSM3, RFTN2, ECM1, NRP2, BTNL9, RUNX1T1, ESAM, NOVA1, BMPER, ANGPT2, SYN3, CCL23, IL13RA2, FLT4, ACP5, SLC26A5, CD4, ARAP3, FLT1, CPNE2, NOD1, HOXB3, PRUNE2, KDR, STARD9, SH3RF3, PGM5, TMEM255B, TM4SF18, DGKG, AKAP12, IFI44L, HS3ST3A1, GNB4, INPP5D, MYO10, TIMP3, SMTN, GRAP, GYPC, ANKS1A, FCGR2B, CDH5, AKT3, ARHGDIB, RECK, NUAK1, C5AR2, ATP8A1, MARCKSL1, F2R, PPP4R4, PITPNM3, PLXND1, SLC7A8, DACH1, PHACTR1, FGFR1, FCN2, GMFG, DCHS1, CLEC4G, ENG, RIPOR3, MMRN2, MAML2, GALNT14, DCLK2, NTN4, BMP6, RAMP2, GIMAP8, NBEA, SEC14L1, PTPRT, TSPAN7, CLEC1A, RASIP1, ID3, PPFIBP1, WIPF1, LRRK1, PALD1, RBMS3, TIMP2, ANKRD55, COL4A2, PRR5L, TMEM44, EFNB2, KAZN, FYN, HSPG2, TEK, TIE1, ERG, COTL1, TAL1, FLI1, SLC43A2, DSCAML1, CYRIA, PELI1, NPY1R, KCNC4, PDE2A, CCSER1, LGMN, GABRE, GIMAP4, NOSTRIN, ICAM2, HYAL2, BASP1, TPM4, ADGRL4, LHFPL2, CALCRL, SLCO3A1, ZNF43, EGFL7, HDAC7, TMEM204, NRP1, ZNF117, STAB2, RIPOR2, C1QTNF1, GIMAP7, MRO, ARHGEF6, PPP1R16B, UPP1, PDE4B, CDH13, ARL4A, CD93, KALRN, PLTP, LYVE1, EML1, FGF12, ELK3, FEZ1, TP53I11, CAVIN2, PRDM1, MMRN1, NOVA2, PRICKLE2, NOTCH4, ARHGAP31, GBP4, PCDH7, NRG3, ST6GALNAC3, CD14, SHE, FCN3, ABCG1, IL33, C11orf96, DENND2A, THSD7B, SPARC, CRIM1, GNA14, TIMP1, ATRNL1, TSPAN18, MYCT1, IFITM10, GRAPL, GPM6A, RELN, ANKRD44, TSC22D1, ZBTB46, SLC8A1, FILIP1, IGFBP7, RBP1, ADM, SEMA6A, RARB, SMAD9, PTPRE, FGD5, CTTNBP2NL, CFP, HES1, IFI16, DUSP5, EDA, KCNQ1, SH3TC1, P3H2, IFI27, S100A11, NLRP1, ACER2, PLXDC2, CLEC4M, ZNF160, FXYD5, EXOC3L2, CTBP2, VAV3, EHD3, DISC1, SMAD6, PTPRB, NPL, MS4A6A, CYYR1, LPAR6, TCF4, ABCC1, CTTNBP2, LHFPL6, TAMALIN, POLR2L, LY96, VASH1, STAB1, PLAC8, PCED1B, PRSS23, ZFPM2, FAM167B, SHROOM4, CRHBP, CCDC39, AFAP1L1, HDAC9, EDNRB, ROBO2, NXPE3, BACE2, CD36, MEF2C, SLC25A36, TINAGL1, EPOR, KCNK6, NR2F1
